Gene lists read by software from the paper's tables and supplementary files (Rummagene). Names were converted to human gene symbols, whatever the organism studied; row order is not kept.

Genes (28): CASP3, CASP6, CD28, CDC27, CDK1, CDK10, CDK18, CDK6, COA6, GAS7, HAUS1, HAUS2, HAUS8, HERC1, HERC2, HLA-A, HLA-B, KIF11, KIF1B, KIF22, KIF2A, KIF2C, KIFC2, MUC1, PRDX5, RNF10, RNF34, SS18
Column: mct-23-0931_supplementary_table_3_suppst3.pdf-0-Gene_Accession

Genes (7): CASP2, ETAA1, HLA-C, NUDT21, QSOX1, QSOX2, TUFM
Column: mct-23-0931_supplementary_table_3_suppst3.pdf-1-TGFB1

Paper: PMC11612626
